Gene lists read by software from the paper's tables and supplementary files (Rummagene). Names were converted to human gene symbols, whatever the organism studied; row order is not kept.

Genes (169): MOV10L1, SLAMF6, RBP1, IGFBP2, GPR132, CFAP91, HAND2, EPDR1, KCND2, ISLR, COL8A1, SPHK1, TNC, TIPARP, OXTR, PRDM1, CD69, CPXM1, RRAD, RGS1, LSAMP, TRPC4, ADRA2C, FKBP5, AHNAK2, ABI3BP, HAPLN3, PRRX1, PZP, ZNF516, IL33R, PRL, ALDH1A2, SHC3, NDP, COL12A1, MEDAG, COL4A4, ADAMTS4, ITGAX, C3, TNFSF10, CNTNAP3, IGSF10, DNASE1L3, ATOH8, CXCL9, CXCL10, KCNJ16, CHST2, ALDH1A1, CD9, KCNQ3, HSD11B1, MX1, TMEM132C, CD22, MGST1, CHRDL1, PRUNE2, MARCO, C1R, CCDC141, ALDOC, LEFTY2, ZBTB16, NFASC, OMD, SULF1, KLHL13, CILP, RGS22, OGN, DNER, NR4A2, SULF2, VEGFA, CTSK, CYTIP, RORB, AADAC, DKK1, RAMP1, FNDC4, IL7R, ISG15, NCAM1, WT1, HMCN2, RASAL3, CD96, CD38, MX2, RASD1, ADCY1, SLC12A8, MPZL2, GALM, PLXNA4, CTSW, LUM, GREB1, IL1R2, TWIST2, OASL, DEPTOR, F2R, MELTF, TNFRSF11B, IKZF3, SPN, CNR1, WNT9A, CP, COL4A3, SPSB1, GPRIN3, IGFBP6, SLC43A3, MAOB, SPON2, CHI3L2, THBS2, CCN4, PTGS2, SCARA5, CFH, IL18RAP, CLNK, MAP3K5, CHST7, RBP4, LRRC15, ART4, TRIM63, HLA-DQA1, PTGIS, CXCL11, PKDCC, KLF15, CRLF1, ANOS1, GLB1L2, IGFBP1, GNLY, GGT5, GAS1, CD226, GBP5, RUNX3, PAEP, ITK, ALPK2, C11orf96, RHOH, DTNA, GPR176, FHOD3, KCNB1, SP140, NAP1L3, RXFP1, SMOX, EGR2, FOXO1, GEM, WDR72, PTPN13, PADI1
Column: pone.0225062.s002.docx-0-
Caption: genes that generally fit this expression pattern, all upregulated in their respective isPTB comparisons (**S2 Table**)  Candidate genes associated isPTB molecular signature.(DOCX)  Click here for additional data file

Genes (170): HTR1D, FCN1, TYMS, LARGE2, SRM, CDCA8, TICRR, CKAP2L, LAMB4, FOXP4, CENPM, PPP1R14A, FJX1, TICAM1, SP6, XCL1, AP1S3, MEGF10, ADH1B, PSAT1, ANG, CATSPERT, PTTG1, CLCA2, CDCP1, HBA2, LRFN3, GTSE1, WNK2, BIRC5, KLF16, RAD51, ZNF593, CFAP54, BCAM, DDI1, TPX2, GALNT15, FOXM1, ATN1, WDR49, CDC20, ACSM5, FAM111B, SMAGP, DLX4, BANF1, MYBL2, FOXI3, ABCA9, ZNF703, CASQ1, C11orf52, UBE2C, MT2A, SUSD2, GBGT1, POLR3K, EZHIP, HMBS, RTL8A, H4C1, SAPCD2, KIF18B, PLK1, HBB, LYPD3, SHCBP1, SSBP1, AMY2B, LAMA1, ILDR1, SLC25A29, RAB11B, CDKN1C, AURKB, TK1, CDCA2, PKMYT1, MAGEA4, CCDC86, H1-5, HMGA1, H3C10, TP53I11, ADAMTS19, PTMS, FIBCD1, CENPW, SKA3, HPRT1, KRT10, MPP3, CCNF, GET4, CDKN2A, PBK, CRCT1, CXCL1, CFAP58, PKD1L1, SEPHS2, SGO1, H3C8, ANP32B, IGF2, WNT7B, CLIP3, FBXO24, CENPA, QDPR, ABCA6, MYO1A, CPS1, CNOT3, BICRA, RPS21, ESPL1, AP3B2, H2BC14, PRR11, PILRA, GAPT, CMBL, HRCT1, FGL1, MAP1LC3C, CDT1, CDC45, DUSP9, ADAMDEC1, ZSWIM9, PMVK, SOX14, CLSPN, DAPP1, NETO2, E2F7, LMNB1, NPIPB4, NXPH4, ASF1B, CDH3, CCNA2, UHRF1, RRM2, CDCA5, ZNF865, REEP6, FZD10, SACK1D, RBPMS2, H2AX, H3C11, RNF26, PPDPF, PCLAF, FAM167B, H2AC16, RPS16, PPP1R2B, IGDCC3, MKI67, KIF4A, MYBPHL, KRTAP26-1, CDC25A, SACK1F, PHOSPHO1, SLC1A2
Column: pone.0225062.s003.docx-0-Unnamed_0
Caption: that do not overlap with the isPTB candidates, representing a distinct AHC transcriptomic signature (**S3 Table**)  Candidate genes associated AHC molecular signature.(DOCX)  Click here for additional data file

Paper: PMC6839872
